Paper: PMC6219009
Gene lists read by software from the paper's tables and supplementary files (Rummagene). Names were converted to human gene symbols, whatever the organism studied; row order is not kept.

Column: 12938_2018_Article_581.nxml--Marker
Caption: Table **2**  Top 10 AUC value of single marker computed to logistic regressionTTRHE4-ELISAProlactinCA125ApoCIIIMIFOPNPDGF-AAIL-6CRP
Genes (6): CRP IL6 MIF MUC16 SPP1 TTR
